Source: Rummagene, which extracts columns of genes from supplementary tables. Genes are given as human symbols even where the study used another organism, and not in the table's order.

Genes (12): AHSA1, CCDC90B, CLASP2, EMP3, ICA1, IL22, PAN2, PLEKHA1, RASIP1, RTN2, TMEM160, WBP2
Column: v1.xml-Table_1-Closest_gene

Genes (470): ABCG2, ABTB3, ACACB, ACOXL, ACTN4, ADAMTS19, ADAMTS9, ADD3, ADGRD1, ADPGK, AFF2, AHR, AKAP12, AKAP13, AKAP9, AKNA, AKT2, ALG10B, ANKRD11, ANKRD18B, ANKRD27, ANKRD50, ANLN, ANO6, ANOS1, AP2A1, APOC1, ARHGAP24, ARHGAP5, ARHGEF10L, ARID5A, ARNT2, ASPM, ATAD2, ATF5, ATF7IP, ATP11A, ATP13A3, ATP1A3, ATP6V0A4, ATP8B1, ATP9A, B3GAT1, B4GALT1, BAZ1A, BCAM, BICD2, BICRA, BLTP1, BMP5, BMPR2, C1QA, C1orf21, C5AR2, CACNA2D1, CALB2, CALD1, CAMK1D, CAPG, CAPN15, CBLC, CCN5, CD44, CD47, CD74, CDCA7, CEBPG, CELSR1, CENPE, CEP112, CEP72, CEP89, CFAP97, CHGA, CHML, CHP2, CHST8, CLCN2, CLEC3A, CLIP1, CNTNAP2, COCH, COL1A2, COL27A1, CPNE4, CPS1, CRISPLD1, CTNNAL1, CTSF, CUX1, CXCL12, CYP1A1, CYP24A1, CYP2S1, DENND5B, DLGAP3, DMWD, DNAH2, DNAJA4, DNMT3B, DOCK8, DPY19L3, DTX3L, DUSP7, DUSP9, DYNC2H1, EEIG2, EFNB2, EGFR, EGLN2, EHD2, EIF2AK4, ELF3, ELF4, ELFN2, EML1, EML2, EPB41L4B, EPC2, EPDR1, ERCC2, ERF, FAM120A, FAM171A1, FAM91A1, FAT1, FBXO27, FBXO46, FCGRT, FER, FERMT1, FGFR2, FGFR3, FKRP, FLT4, FOXN3, FOXP2, FRAS1, FTL, FUT9, GATA5, GCA, GDPD5, GPER1, GPNMB, GPR158, GPRIN1, GRIN2D, GRWD1, GUCY1A2, GULP1, GYS1, HDAC9, HECTD1, HELZ, HEYL, HLA-DPA1, HLA-DRA, HLA-DRB1, HLA-DRB5, HMCN1, HMGCLL1, HNRNPUL1, HRK, HTRA1, HUNK, HYCC1, IFIH1, IGFBP3, INAVA, INPP5F, INTU, IRS1, IRS2, ISM1, ITGB5, ITPRID2, ITSN1, JAG2, KANK1, KCNC3, KCNJ8, KCNK12, KCNN4, KHDRBS3, KIF7, KLF5, KNL1, LAMA3, LAMC1, LAMC3, LCP1, LENG8, LHFPL2, LIG4, LINGO1, LONRF1, LONRF2, LPGAT1, LPP, LRBA, LRFN1, LRP12, LRP3, LRP4, LRP5, LRRC3, LSM14A, LYZ, MACROH2A2, MAN1A1, MAP4K4, MAP9, MAPK11, MAPK4, MAPK8IP2, MAPRE2, MATN2, MB21D2, MDK, MED13, MED13L, MEGF8, MEGF9, MGAT5B, MMP16, MMP17, MRTFB, MTA1, MTSS2, MXD1, MYADM, MYT1, MZF1, NBN, NCAM2, NCOR2, NEB, NECAB1, NFKB1, NGEF, NME4, NR2F2, NR3C1, NRIP1, NRXN2, NUDT11, NUDT19, NUP62, OLFML2A, OPA3, OSR2, OTUD6B, P2RX4, PAK4, PALD1, PALS2, PAPSS2, PCDH11X, PCDH17, PCDH19, PCDHA6, PCDHB13, PCDHB14, PCDHB4, PCDHB8, PCDHB9, PCLO, PCOLCE2, PCSK2, PCSK6, PDCD4, PDE4B, PDLIM7, PGM5, PHF2, PIEZO1, PKD2, PLIN2, PLOD3, PLXDC2, PNKP, POGLUT3, POLD1, POLR1F, POLR1G, POSTN, PPARG, PPARGC1B, PPM1E, PPP1R13L, PPP5C, PPP6R1, PRDM16, PRIMA1, PRKD2, PRMT2IP, PRNP, PRR12, PSTK, PTEN, PTK7, PTPRK, PURB, PUS7, PVR, QKI, RAB15, RAB31, RAB3B, RALGPS2, RASAL1, RBPMS, RDH13, RDX, RHOBTB3, RHOV, RHPN2, RIF1, RIMS4, RIPPLY3, RNLS, RORA, RPS6KA3, RUNX1, RUNX2, SACS, SAE1, SALL4, SAMD4B, SCAF1, SCAMP5, SCML1, SCRN1, SEMA3A, SEMA3C, SERPINA1, SERPING1, SETBP1, SETD2, SETD7, SFMBT2, SHANK3, SHOC2, SIK1, SIM2, SIPA1, SIPA1L1, SIPA1L3, SLC2A3, SLC43A2, SLC5A8, SLC7A5, SLCO3A1, SLFN5, SMARCA1, SMC2, SOWAHA, SP100, SPART, SSH2, ST6GAL1, STEAP4, STOX1, STOX2, STRN4, STX17, SUSD1, SYDE2, SYK, SYMPK, SYNE2, SYNJ2, SYNM, SYT15, SYT3, TAP2, TARS3, TBC1D4, TCF24, TEAD1, TEAD2, TENM3, TENM4, TET2, TEX15, TFDP2, TFPI, TGFBI, TICRR, TMEM131, TMEM168, TMEM245, TMEM38B, TMEM64, TMOD2, TMT1B, TRAPPC11, TRIM14, TRIM47, TRMT11, TSC22D2, TSPAN5, TUBA1A, UBA2, UBE2S, UGCG, UNC5C, USP51, USP53, UTP20, VAT1L, VGLL3, VPS13B, WASF3, WDFY3, WDR62, WWC2, WWOX, XK, XYLT1, ZC3H12C, ZC3H4, ZCCHC14, ZHX1, ZNF112, ZNF17, ZNF253, ZNF260, ZNF276, ZNF304, ZNF331, ZNF347, ZNF420, ZNF462, ZNF473, ZNF480, ZNF486, ZNF493, ZNF507, ZNF518A, ZNF525, ZNF530, ZNF544, ZNF551, ZNF552, ZNF568, ZNF584, ZNF587, ZNF587B, ZNF614, ZNF615, ZNF618, ZNF681, ZNF682, ZNF714, ZNF737, ZNF749, ZNF772, ZNF776, ZNF780B, ZNF790, ZNF793, ZNF813, ZNF814, ZNF827, ZNF829, ZNF845, ZNF85, ZNF850
Column: crc-26-0366_supplemental_table_1_suppst1.xls-DESeq2_recovered_DPY_KO_Y537S_d-Supplemental_Table_1_Downregulated_genes_in_Y537S_DPY_KO_compared_to_Y537S_Control_cells

Genes (474): ABCG2, ABTB3, ACACB, ACOXL, ACTN4, ADAMTS19, ADAMTS9, ADD3, ADGRD1, ADPGK, AFF2, AHR, AKAP12, AKAP13, AKAP9, AKNA, AKT2, ALG10B, ANKRD11, ANKRD18B, ANKRD27, ANKRD50, ANLN, ANO6, ANOS1, AP2A1, APOC1, ARHGAP24, ARHGAP5, ARHGEF10L, ARID5A, ARNT2, ASPM, ATAD2, ATF5, ATF7IP, ATP11A, ATP13A3, ATP1A3, ATP6V0A4, ATP8B1, ATP9A, B3GAT1, B4GALT1, BAZ1A, BCAM, BICD2, BICRA, BLTP1, BMP5, BMPR2, C1QA, C1orf21, C5AR2, CACNA2D1, CALB2, CALD1, CAMK1D, CAPG, CAPN15, CBLC, CCN5, CD44, CD47, CD74, CDCA7, CEBPG, CELSR1, CENPE, CEP112, CEP72, CEP89, CFAP97, CHGA, CHML, CHP2, CHST8, CLCN2, CLEC3A, CLIP1, CNTNAP2, COCH, COL1A2, COL27A1, CPNE4, CPS1, CRISPLD1, CRYBG3, CTNNAL1, CTSF, CUX1, CXCL12, CYP1A1, CYP24A1, CYP2S1, DENND5B, DLGAP3, DMWD, DNAH2, DNAJA4, DNMT3B, DOCK8, DPY19L3, DTX3L, DUSP7, DUSP9, DYNC2H1, EEIG2, EFNB2, EGFR, EGLN2, EHD2, EIF2AK4, ELF3, ELF4, ELFN2, EML1, EML2, EPB41L4B, EPC2, EPDR1, ERCC2, ERF, FAM120A, FAM171A1, FAM91A1, FAT1, FBXO27, FBXO46, FCGRT, FER, FERMT1, FGFR2, FGFR3, FKRP, FLT4, FOXN3, FOXP2, FRAS1, FTL, FUT9, GATA5, GCA, GDPD5, GPER1, GPNMB, GPR158, GPRIN1, GRIN2D, GRWD1, GUCY1A2, GULP1, GYS1, HDAC9, HECTD1, HELZ, HEYL, HLA-DPA1, HLA-DRA, HLA-DRB1, HLA-DRB5, HMCN1, HMGCLL1, HNRNPUL1, HRK, HTRA1, HUNK, HYCC1, IFIH1, IGFBP3, INAVA, INPP5F, INTU, IRS1, IRS2, ISM1, ITGB5, ITPRID2, ITSN1, JAG2, KANK1, KCNC3, KCNJ8, KCNK12, KCNN4, KHDRBS3, KIF7, KLF5, KNL1, LAMA3, LAMC1, LAMC3, LCP1, LENG8, LHFPL2, LIG4, LINGO1, LONRF1, LONRF2, LPGAT1, LPP, LRBA, LRFN1, LRP12, LRP3, LRP4, LRP5, LRRC3, LSM14A, LYZ, MACROH2A2, MAN1A1, MAP4K4, MAP9, MAPK11, MAPK4, MAPK8IP2, MAPRE2, MATN2, MB21D2, MDK, MED13, MED13L, MEGF8, MEGF9, MGAT5B, MMP16, MMP17, MRTFB, MT-ATP8, MT-ND4L, MT-ND5, MTA1, MTSS2, MXD1, MYADM, MYT1, MZF1, NBN, NCAM2, NCOR2, NEB, NECAB1, NFKB1, NGEF, NME4, NR2F2, NR3C1, NRIP1, NRXN2, NUDT11, NUDT19, NUP62, OLFML2A, OPA3, OSR2, OTUD6B, P2RX4, PAK4, PALD1, PAPSS2, PCDH11X, PCDH17, PCDH19, PCDHA6, PCDHB13, PCDHB14, PCDHB16, PCDHB4, PCDHB8, PCDHB9, PCLO, PCOLCE2, PCSK2, PCSK6, PDCD4, PDE4B, PDLIM7, PGM5, PHF2, PIEZO1, PKD2, PLIN2, PLOD3, PLXDC2, PNKP, POGLUT3, POLD1, POLR1F, POLR1G, POSTN, PPARG, PPARGC1B, PPM1E, PPP1R13L, PPP5C, PPP6R1, PRDM16, PRIMA1, PRKD2, PRMT2IP, PRNP, PRR12, PSTK, PTEN, PTK7, PTPRK, PURB, PUS7, PVR, QKI, RAB15, RAB31, RAB3B, RALGPS2, RASAL1, RBPMS, RDH13, RDX, RHOBTB3, RHOV, RHPN2, RIF1, RIMS4, RIPPLY3, RNLS, RORA, RPS6KA3, RUNX1, RUNX2, SACS, SAE1, SALL4, SAMD4B, SCAF1, SCAMP5, SCML1, SCRN1, SEMA3A, SEMA3C, SERPINA1, SERPING1, SETBP1, SETD2, SETD7, SFMBT2, SHANK3, SHOC2, SIK1, SIM2, SIPA1, SIPA1L1, SIPA1L3, SLC2A3, SLC43A2, SLC5A8, SLC7A5, SLCO3A1, SLFN5, SMARCA1, SMC2, SOWAHA, SP100, SPART, SSH2, ST6GAL1, STEAP4, STOX1, STOX2, STRN4, STX17, SUSD1, SYDE2, SYK, SYMPK, SYNE2, SYNJ2, SYNM, SYT15, SYT3, TAP2, TARS3, TBC1D4, TCF24, TEAD1, TEAD2, TENM3, TENM4, TET2, TEX15, TFDP2, TFPI, TGFBI, TICRR, TMEM131, TMEM168, TMEM245, TMEM38B, TMEM64, TMOD2, TMT1B, TRAPPC11, TRIM14, TRIM47, TRMT11, TSC22D2, TSPAN5, TUBA1A, UBA2, UBE2S, UGCG, UNC5C, USP51, USP53, UTP20, VAT1L, VGLL3, VPS13B, WASF3, WDFY3, WDR62, WWC2, WWOX, XK, XYLT1, ZC3H12C, ZC3H4, ZCCHC14, ZHX1, ZNF112, ZNF17, ZNF253, ZNF260, ZNF276, ZNF304, ZNF331, ZNF347, ZNF420, ZNF462, ZNF473, ZNF480, ZNF486, ZNF493, ZNF507, ZNF518A, ZNF525, ZNF530, ZNF544, ZNF551, ZNF552, ZNF568, ZNF584, ZNF587, ZNF587B, ZNF614, ZNF615, ZNF618, ZNF681, ZNF682, ZNF714, ZNF737, ZNF749, ZNF772, ZNF776, ZNF780B, ZNF790, ZNF793, ZNF813, ZNF814, ZNF827, ZNF829, ZNF845, ZNF85, ZNF850
Column: crc-26-0366_supplemental_table_1_suppst1.xls-DESeq2_recovered_DPY_KO_Y537S_d-Unnamed_1

Genes (358): AAMP, ABAT, ABCC3, ACO1, ACOT9, ACOX2, ADCK2, ADM2, AGBL5, AJUBA, AKR1A1, ALCAM, ALDH4A1, ALG5, ALS2CL, AMOT, AMZ2, ANXA6, ANXA9, AQP11, ARFIP2, ASCL2, ASNS, ASS1, ATF4, ATIC, ATP1B1, ATP8B2, ATRAID, BCAP31, BCAT1, BDKRB2, BLVRA, BMP4, BNIP3L, BRINP2, C1QTNF6, C6orf47, CACNB2, CALR, CCNJL, CD320, CD36, CDK5, CDKN1A, CETN2, CFAP36, CHI3L1, CHIT1, CHPF, CIRBP, CLDN1, CLEC7A, CLU, CMBL, CNPPD1, CNPY3, COMMD1, CRACR2B, CRAT, CREB3L2, CRELD1, CRELD2, CRISP3, CTDSP1, CYFIP2, CYP4F22, D2HGDH, DCP1B, DDAH2, DDB2, DDIT3, DEGS2, DERL2, DLC1, DLX4, DNAJB11, DNAJB2, DNAJB9, DNAJC22, DNAJC3, DOK7, DUSP5, ECI2, EDEM2, EFHD1, EGR1, EGR3, EIF4EBP1, ELAPOR1, ENTPD2, EPB41L2, EPCAM, EPHA4, ERP29, ERRFI1, ETNK2, F7, FAM241A, FAM3A, FDXR, FGFRL1, FICD, FKBP8, FOXA3, FOXO4, FTH1, FZD4, G6PD, GALNT6, GCC1, GDF15, GDPD3, GFPT1, GMPPA, GPHN, GPR68, GPT2, GRAMD2A, GSN, GTF2F2, H1-2, H2BC12, HAAO, HADHB, HARS2, HDAC11, HEXIM1, HID1, HILPDA, HIRIP3, HMGB3, HMGN3, HMGN5, HPGD, HR, HS1BP3, HSP90B1, HSPA5, ID2, IDUA, IER2, IER3, IER5, IGFBP2, IGFBP5, IL20, IL24, IL6R, INO80B, INSIG2, ISL2, JAGN1, KANK3, KCNMB4, KDELR3, KIAA0040, KIF12, KRT19, LAGE3, LHPP, LITAF, LMCD1, LMO4, LONP1, LRATD1, LRP10, LRRC37A3, LY6E, LYPD6, MANF, MBOAT2, MCF2L, MEAF6, MFSD6, MGP, MMD, MOCS2, MPV17, MSTO1, MSX2, MTHFD2, MYDGF, NAGLU, NCKAP5L, NELL2, NEU1, NFIA, NFKBIA, NFS1, NHERF1, NHERF2, NPDC1, NR2F1, NSMCE1, NTN1, NUCB2, NUPR1, PADI2, PAQR5, PARD6B, PCED1A, PCK2, PDIA3, PDIA4, PDIA6, PDLIM3, PFDN6, PHGDH, PHLDA3, PHLDB1, PKIB, PLCD3, PLEKHH2, PLGRKT, PLIN5, PLP1, PLPP2, PNKD, POLR2L, POLR3GL, PPIB, PPP1R7, PRADC1, PRDX5, PREB, PREX1, PROSER2, PRR15, RAB13, RAB1A, RAB27B, RABAC1, RADX, RERG, RET, RETREG1, RETREG2, RHOB, RHOC, RNF167, RNF170, RNF187, RNF208, RNFT1, RNPEPL1, ROMO1, ROR2, RPL10, RPL14, RPL15, RPL3, RPL31, RPL36, RPL37A, RPS12, RPS25, RPS27L, RPS4X, RPUSD3, RWDD2A, S100A11, SAP18, SDF2L1, SEC11C, SEC13, SEC63, SEL1L3, SELENBP1, SELENOP, SEPTIN10, SEPTIN9, SERTAD4, SESN1, SESN2, SGK3, SGTB, SH3BP1, SHISA4, SIDT1, SLC10A3, SLC12A2, SLC14A1, SLC1A4, SLC24A3, SLC29A4, SLC2A10, SLC33A2, SLC35B1, SLC35F6, SLC46A3, SLC48A1, SLC67A1, SLC7A8, SMIM14, SNAPC2, SNCG, SNF8, SNX17, SPDEF, SPP1, SPRED2, SSR1, SSR3, SSR4, ST8SIA6, STARD10, STARD13, STC2, STEAP3, SULF1, SUMF1, SYTL1, SYTL4, TAFAZZIN, TBL2, TENT5B, TGIF1, THRA, TKFC, TLCD1, TMED10, TMEM106C, TMEM134, TMEM187, TMEM205, TMEM214, TMEM219, TMEM229B, TMPRSS13, TMSB10, TMUB1, TNFRSF12A, TNFSF15, TNS2, TP53I3, TPRN, TPT1, TRAPPC1, TRIM16, TRIM36, TSKU, TSPAN4, TXNDC12, UBL4A, UGDH, USP2, VAV3, VMP1, WDR54, WNT6, XBP1, YPEL3, ZDHHC12, ZG16B, ZMAT2, ZNF385B, ZNF563
Column: crc-26-0366_supplemental_table_2_suppst2.xls-DESeq2_recovered_DPY_KO_Y537S_u-Supplemental_Table_2_Upregulated_genes_in_Y537S_DPY_KO_compared_to_Y537S_Control_cells

Genes (362): AAMP, ABAT, ABCC3, ACO1, ACOT9, ACOX2, ADCK2, ADM2, AGBL5, AJUBA, AKR1A1, ALCAM, ALDH4A1, ALG5, ALS2CL, AMOT, AMZ2, ANKRD34A, ANXA6, ANXA9, AQP11, ARFIP2, ASCL2, ASNS, ASS1, ATF4, ATIC, ATP1B1, ATP8B2, ATRAID, BCAP31, BCAT1, BDKRB2, BLVRA, BMP4, BNIP3L, BRINP2, C1QTNF6, C6orf47, CACNB2, CALR, CCNJL, CD320, CD36, CDK5, CDKN1A, CETN2, CFAP36, CHI3L1, CHIT1, CHPF, CIRBP, CLDN1, CLEC7A, CLU, CMBL, CNPPD1, CNPY3, COMMD1, CRACR2B, CRAT, CREB3L2, CRELD1, CRELD2, CRISP3, CTDSP1, CYFIP2, CYP4F22, D2HGDH, DCP1B, DDAH2, DDB2, DDIT3, DEGS2, DERL2, DLC1, DLX4, DNAJB11, DNAJB2, DNAJB9, DNAJC22, DNAJC3, DOK7, DUSP5, ECI2, EDEM2, EFHD1, EGR1, EGR3, EIF4EBP1, ELAPOR1, ENTPD2, EPB41L2, EPCAM, EPHA4, ERP29, ERRFI1, ETNK2, F7, FAM241A, FAM3A, FDXR, FGFRL1, FICD, FKBP8, FOXA3, FOXO4, FTH1, FZD4, G6PD, GALNT6, GCC1, GDF15, GDPD3, GFPT1, GMPPA, GPHN, GPR68, GPT2, GRAMD2A, GSN, GTF2F2, H1-2, H2BC12, HAAO, HADHB, HARS2, HDAC11, HEXIM1, HID1, HILPDA, HIRIP3, HMGB3, HMGN3, HMGN5, HPGD, HR, HS1BP3, HSP90B1, HSPA5, ID2, IDUA, IER2, IER3, IER5, IGFBP2, IGFBP5, IL20, IL24, IL6R, INO80B, INSIG2, ISL2, JAGN1, KANK3, KCNMB4, KDELR3, KIAA0040, KIF12, KRT19, LAGE3, LHPP, LITAF, LMCD1, LMO4, LONP1, LRATD1, LRP10, LRRC37A3, LY6E, LYPD6, MANF, MARCKS, MBOAT2, MCF2L, MEAF6, MFSD6, MGP, MMD, MOCS2, MPV17, MSTO1, MSX2, MTHFD2, MYDGF, NAGLU, NCKAP5L, NELL2, NEU1, NFIA, NFKBIA, NFS1, NHERF1, NHERF2, NPDC1, NR2F1, NSMCE1, NTN1, NUCB2, NUPR1, PADI2, PAQR5, PARD6B, PCED1A, PCK2, PDIA3, PDIA4, PDIA6, PDLIM3, PFDN6, PHGDH, PHLDA3, PHLDB1, PKIB, PLCD3, PLEKHH2, PLGRKT, PLIN5, PLP1, PLPP2, PNKD, POLR2L, POLR3GL, PPIB, PPP1R7, PRADC1, PRDX5, PREB, PREX1, PRICKLE4, PROSER2, PRR15, RAB13, RAB1A, RAB27B, RABAC1, RADX, RBM8A, RERG, RET, RETREG1, RETREG2, RHOB, RHOC, RNF167, RNF170, RNF187, RNF208, RNFT1, RNPEPL1, ROMO1, ROR2, RPL10, RPL14, RPL15, RPL3, RPL31, RPL36, RPL37A, RPS12, RPS25, RPS27L, RPS4X, RPUSD3, RWDD2A, S100A11, SAP18, SDF2L1, SEC11C, SEC13, SEC63, SEL1L3, SELENBP1, SELENOP, SEPTIN10, SEPTIN9, SERTAD4, SESN1, SESN2, SGK3, SGTB, SH3BP1, SHISA4, SIDT1, SLC10A3, SLC12A2, SLC14A1, SLC1A4, SLC24A3, SLC29A4, SLC2A10, SLC33A2, SLC35B1, SLC35F6, SLC46A3, SLC48A1, SLC67A1, SLC6A14, SLC7A8, SMIM14, SNAPC2, SNCG, SNF8, SNX17, SPDEF, SPP1, SPRED2, SSR1, SSR3, SSR4, ST8SIA6, STARD10, STARD13, STC2, STEAP3, SULF1, SUMF1, SYTL1, SYTL4, TBL2, TENT5B, TGIF1, THRA, TKFC, TLCD1, TMED10, TMEM106C, TMEM134, TMEM187, TMEM205, TMEM214, TMEM219, TMEM229B, TMPRSS13, TMSB10, TMUB1, TNFRSF12A, TNFSF15, TNS2, TP53I3, TPRN, TPT1, TRAPPC1, TRIM16, TRIM36, TSKU, TSPAN4, TXNDC12, UBL4A, UGDH, USP2, VAV3, VMP1, WDR54, WNT6, XBP1, YPEL3, ZDHHC12, ZG16B, ZMAT2, ZNF385B, ZNF563
Column: crc-26-0366_supplemental_table_2_suppst2.xls-DESeq2_recovered_DPY_KO_Y537S_u-Unnamed_1

Genes (418): ABCG2, ABTB3, ACOXL, ACTN4, ADAMTS19, ADAMTS9, ADD3, ADGRD1, ADPGK, AFF2, AKAP12, AKAP13, AKAP9, AKNA, ALG10B, ANKRD11, ANKRD18B, ANKRD27, ANKRD50, ANLN, ANOS1, AP2A1, APOC1, ARHGAP24, ARHGAP5, ARHGEF10L, ARID5A, ARNT2, ASPM, ATF5, ATF7IP, ATP11A, ATP13A3, ATP1A3, ATP6V0A4, ATP8B1, ATP9A, B3GAT1, BAZ1A, BCAM, BICRA, BLTP1, BMP5, BMPR2, C1QA, C1orf21, C5AR2, CACNA2D1, CALB2, CALD1, CAMK1D, CAPG, CAPN15, CBLC, CCN5, CD44, CD47, CD74, CELSR1, CENPE, CEP112, CEP72, CFAP97, CHGA, CHML, CHP2, CHST8, CLCN2, CLIP1, CNTNAP2, COCH, COL1A2, COL27A1, CPNE4, CPS1, CRISPLD1, CTNNAL1, CTSF, CUX1, CXCL12, CYP24A1, CYP2S1, DENND5B, DLGAP3, DMWD, DNAJA4, DOCK8, DTX3L, DUSP7, DUSP9, DYNC2H1, EFNB2, EGFR, EGLN2, EHD2, EIF2AK4, ELF4, ELFN2, EML1, EML2, EPB41L4B, EPDR1, ERCC2, ERF, FAM171A1, FAT1, FBXO27, FBXO46, FCGRT, FER, FERMT1, FGFR2, FGFR3, FKRP, FLT4, FOXP2, FRAS1, FTL, FUT9, GCA, GDPD5, GPER1, GPNMB, GPR158, GPRIN1, GRIN2D, GRWD1, GUCY1A2, GULP1, GYS1, HDAC9, HECTD1, HELZ, HEYL, HLA-DPA1, HLA-DRA, HLA-DRB1, HLA-DRB5, HMCN1, HMGCLL1, HRK, HTRA1, HUNK, HYCC1, IFIH1, IGFBP3, INAVA, INPP5F, INTU, IRS1, ISM1, ITGB5, ITPRID2, JAG2, KCNC3, KCNJ8, KCNN4, KHDRBS3, KIF7, KLF5, KNL1, LAMA3, LAMC1, LAMC3, LCP1, LENG8, LHFPL2, LIG4, LINGO1, LONRF2, LPGAT1, LPP, LRBA, LRFN1, LRP12, LRP4, LRRC3, LYZ, MACROH2A2, MAN1A1, MAP4K4, MAP9, MAPK11, MAPK4, MAPK8IP2, MAPRE2, MATN2, MB21D2, MDK, MED13, MED13L, MEGF8, MEGF9, MGAT5B, MMP16, MMP17, MRTFB, MTA1, MTSS2, MXD1, MYADM, MZF1, NCAM2, NCOR2, NEB, NECAB1, NGEF, NME4, NR2F2, NR3C1, NRIP1, NRXN2, NUDT11, NUDT19, NUP62, OLFML2A, OPA3, OSR2, OTUD6B, P2RX4, PALD1, PALS2, PAPSS2, PCDH11X, PCDH17, PCDH19, PCDHA6, PCDHB13, PCDHB14, PCDHB4, PCDHB8, PCDHB9, PCLO, PCOLCE2, PCSK2, PCSK6, PDCD4, PDE4B, PHF2, PIEZO1, PKD2, PLIN2, PLXDC2, PNKP, POGLUT3, POLD1, POLR1F, POLR1G, POSTN, PPARG, PPARGC1B, PPM1E, PPP5C, PPP6R1, PRDM16, PRIMA1, PRKD2, PRNP, PRR12, PSTK, PTK7, PTPRK, PUS7, PVR, QKI, RAB15, RAB31, RAB3B, RALGPS2, RASAL1, RBPMS, RDH13, RDX, RHOBTB3, RHOV, RHPN2, RIF1, RIMS4, RIPPLY3, RNLS, RORA, RPS6KA3, RUNX1, RUNX2, SACS, SALL4, SAMD4B, SCAMP5, SCML1, SCRN1, SEMA3A, SEMA3C, SERPINA1, SERPING1, SETBP1, SETD7, SFMBT2, SHANK3, SHOC2, SIK1, SIM2, SIPA1, SIPA1L1, SIPA1L3, SLC2A3, SLC43A2, SLC5A8, SLC7A5, SLCO3A1, SLFN5, SMARCA1, SMC2, SOWAHA, SSH2, ST6GAL1, STEAP4, STOX1, STOX2, STRN4, STX17, SUSD1, SYDE2, SYK, SYMPK, SYNE2, SYNJ2, SYNM, SYT15, SYT3, TAP2, TARS3, TBC1D4, TCF24, TEAD1, TEAD2, TENM3, TENM4, TET2, TEX15, TFDP2, TFPI, TGFBI, TICRR, TMEM131, TMEM245, TMEM38B, TMEM64, TMOD2, TMT1B, TRAPPC11, TRIM14, TRIM47, TRMT11, TSC22D2, TSPAN5, UBA2, UBE2S, UGCG, USP51, USP53, UTP20, VAT1L, VPS13B, WASF3, WDFY3, WDR62, WWC2, WWOX, XK, XYLT1, ZC3H12C, ZCCHC14, ZHX1, ZNF112, ZNF17, ZNF253, ZNF260, ZNF276, ZNF304, ZNF331, ZNF347, ZNF420, ZNF462, ZNF473, ZNF480, ZNF486, ZNF493, ZNF507, ZNF518A, ZNF525, ZNF530, ZNF544, ZNF551, ZNF552, ZNF568, ZNF584, ZNF587, ZNF587B, ZNF614, ZNF615, ZNF618, ZNF681, ZNF682, ZNF714, ZNF737, ZNF749, ZNF772, ZNF776, ZNF780B, ZNF790, ZNF793, ZNF813, ZNF814, ZNF827, ZNF829, ZNF845, ZNF85, ZNF850
Column: crc-26-0366_supplemental_table_3_suppst3.xlsx-Sheet1-Supplemental_Table_3_Uniquely_downregulated_genes_in_Y537S_DPY_KO_compared_to_Y537S_Control_cells_but_not_in_WT_cells

Genes (422): ABCG2, ABTB3, ACOXL, ACTN4, ADAMTS19, ADAMTS9, ADD3, ADGRD1, ADPGK, AFF2, AKAP12, AKAP13, AKAP9, AKNA, ALG10B, ANKRD11, ANKRD18B, ANKRD27, ANKRD50, ANLN, ANOS1, AP2A1, APOC1, ARHGAP24, ARHGAP5, ARHGEF10L, ARID5A, ARNT2, ASPM, ATF5, ATF7IP, ATP11A, ATP13A3, ATP1A3, ATP6V0A4, ATP8B1, ATP9A, B3GAT1, BAZ1A, BCAM, BICRA, BLTP1, BMP5, BMPR2, C1QA, C1orf21, C5AR2, CACNA2D1, CALB2, CALD1, CAMK1D, CAPG, CAPN15, CBLC, CCN5, CD44, CD47, CD74, CELSR1, CENPE, CEP112, CEP72, CFAP97, CHGA, CHML, CHP2, CHST8, CLCN2, CLIP1, CNTNAP2, COCH, COL1A2, COL27A1, CPNE4, CPS1, CRISPLD1, CRYBG3, CTNNAL1, CTSF, CUX1, CXCL12, CYP24A1, CYP2S1, DENND5B, DLGAP3, DMWD, DNAJA4, DOCK8, DTX3L, DUSP7, DUSP9, DYNC2H1, EFNB2, EGFR, EGLN2, EHD2, EIF2AK4, ELF4, ELFN2, EML1, EML2, EPB41L4B, EPDR1, ERCC2, ERF, FAM171A1, FAT1, FBXO27, FBXO46, FCGRT, FER, FERMT1, FGFR2, FGFR3, FKRP, FLT4, FOXP2, FRAS1, FTL, FUT9, GCA, GDPD5, GPER1, GPNMB, GPR158, GPRIN1, GRIN2D, GRWD1, GUCY1A2, GULP1, GYS1, HDAC9, HECTD1, HELZ, HEYL, HLA-DPA1, HLA-DRA, HLA-DRB1, HLA-DRB5, HMCN1, HMGCLL1, HRK, HTRA1, HUNK, HYCC1, IFIH1, IGFBP3, INAVA, INPP5F, INTU, IRS1, ISM1, ITGB5, ITPRID2, JAG2, KCNC3, KCNJ8, KCNN4, KHDRBS3, KIF7, KLF5, KNL1, LAMA3, LAMC1, LAMC3, LCP1, LENG8, LHFPL2, LIG4, LINGO1, LONRF2, LPGAT1, LPP, LRBA, LRFN1, LRP12, LRP4, LRRC3, LYZ, MACROH2A2, MAN1A1, MAP4K4, MAP9, MAPK11, MAPK4, MAPK8IP2, MAPRE2, MATN2, MB21D2, MDK, MED13, MED13L, MEGF8, MEGF9, MGAT5B, MMP16, MMP17, MRTFB, MT-ATP8, MT-ND4L, MT-ND5, MTA1, MTSS2, MXD1, MYADM, MZF1, NCAM2, NCOR2, NEB, NECAB1, NGEF, NME4, NR2F2, NR3C1, NRIP1, NRXN2, NUDT11, NUDT19, NUP62, OLFML2A, OPA3, OSR2, OTUD6B, P2RX4, PALD1, PAPSS2, PCDH11X, PCDH17, PCDH19, PCDHA6, PCDHB13, PCDHB14, PCDHB16, PCDHB4, PCDHB8, PCDHB9, PCLO, PCOLCE2, PCSK2, PCSK6, PDCD4, PDE4B, PHF2, PIEZO1, PKD2, PLIN2, PLXDC2, PNKP, POGLUT3, POLD1, POLR1F, POLR1G, POSTN, PPARG, PPARGC1B, PPM1E, PPP5C, PPP6R1, PRDM16, PRIMA1, PRKD2, PRNP, PRR12, PSTK, PTK7, PTPRK, PUS7, PVR, QKI, RAB15, RAB31, RAB3B, RALGPS2, RASAL1, RBPMS, RDH13, RDX, RHOBTB3, RHOV, RHPN2, RIF1, RIMS4, RIPPLY3, RNLS, RORA, RPS6KA3, RUNX1, RUNX2, SACS, SALL4, SAMD4B, SCAMP5, SCML1, SCRN1, SEMA3A, SEMA3C, SERPINA1, SERPING1, SETBP1, SETD7, SFMBT2, SHANK3, SHOC2, SIK1, SIM2, SIPA1, SIPA1L1, SIPA1L3, SLC2A3, SLC43A2, SLC5A8, SLC7A5, SLCO3A1, SLFN5, SMARCA1, SMC2, SOWAHA, SSH2, ST6GAL1, STEAP4, STOX1, STOX2, STRN4, STX17, SUSD1, SYDE2, SYK, SYMPK, SYNE2, SYNJ2, SYNM, SYT15, SYT3, TAP2, TARS3, TBC1D4, TCF24, TEAD1, TEAD2, TENM3, TENM4, TET2, TEX15, TFDP2, TFPI, TGFBI, TICRR, TMEM131, TMEM245, TMEM38B, TMEM64, TMOD2, TMT1B, TRAPPC11, TRIM14, TRIM47, TRMT11, TSC22D2, TSPAN5, UBA2, UBE2S, UGCG, USP51, USP53, UTP20, VAT1L, VPS13B, WASF3, WDFY3, WDR62, WWC2, WWOX, XK, XYLT1, ZC3H12C, ZCCHC14, ZHX1, ZNF112, ZNF17, ZNF253, ZNF260, ZNF276, ZNF304, ZNF331, ZNF347, ZNF420, ZNF462, ZNF473, ZNF480, ZNF486, ZNF493, ZNF507, ZNF518A, ZNF525, ZNF530, ZNF544, ZNF551, ZNF552, ZNF568, ZNF584, ZNF587, ZNF587B, ZNF614, ZNF615, ZNF618, ZNF681, ZNF682, ZNF714, ZNF737, ZNF749, ZNF772, ZNF776, ZNF780B, ZNF790, ZNF793, ZNF813, ZNF814, ZNF827, ZNF829, ZNF845, ZNF85, ZNF850
Column: crc-26-0366_supplemental_table_3_suppst3.xlsx-Sheet1-Unnamed_1

Paper: PMC13662453
